Paper: PMC2826989
Source: Rummagene, which extracts columns of genes from supplementary tables. Genes are given as human symbols even where the study used another organism, and not in the table's order.

Column: v1.xml-Appendix_A-Gene
Genes (19): CAPSL CEACAM21 CTLA4 CXCL12 EFHB FOXP3 IFIH1 IL12B IL13 IL4 IL4R INS IRS1 OAS1 PAX4 PTPN22 SUMO4 TCF7 VDR
